Source: Rummagene, which extracts columns of genes from supplementary tables. Genes are given as human symbols even where the study used another organism, and not in the table's order.

Genes (6): CCL2 CYBB GAPDH MAPK1 MAPK3 SOD2
Column: jenb-17-4-181.nxml--Gene
Caption: Primer sequencesMCP-1ReverseHIF-1αNOX2ERK1ERK2Mn-SODGAPDH

Paper: PMC4241907
